Gene lists read by software from the paper's tables and supplementary files (Rummagene). Names were converted to human gene symbols, whatever the organism studied; row order is not kept.

Genes (6): APC, DNMT3A, FLT3, NPM1, PBRM1, VHL
Column: cmb.2018.0202.nxml--Gene
Caption: between KIRC and von Hippel–Lindau tumor suppressor with the Z coefficient value of 0.47 (**Table 2**)  Highest Z Coefficients Calculated for Particular Genes and Cancer TypesVHLAPCNPM1PBRM1FLT3DNMT3A

Paper: PMC6441286
